Gene lists read by software from the paper's tables and supplementary files (Rummagene). Names were converted to human gene symbols, whatever the organism studied; row order is not kept.

Genes (26): MYH4 ABCA7 PRKAG2 VIM PPP1R3A LMBR1 ZNF662 OPLAH AQP7 FLG CTSC CACNA1H SETD5 TUBB1 PDE8B MMP20 NKX2-3 DENND4B PIK3C2G PRPH2 SOX15 ZMYND12 MYH3 APC2 ARID4A GINS3
Column: sj-docx-1-jdr-10.1177_00220345211029266.docx-0-Gene_Symbol
Caption: sj-docx-1-jdr-10.1177_00220345211029266 – Supplemental material for Exome Sequencing of 5 Families with Severe Early-Onset Periodontitis  Click here for additional data file

Genes (20): ANKS6 DNAH9 GNRH1 OR4C15 CDK13 FOXE1 PLAU TBC1D4 CACNA1B CTU2 ABCA7 TUT7 TNFAIP3 USP34 MMD TMEM94 SETBP1 DNAH5 FAAH LPA
Column: sj-docx-1-jdr-10.1177_00220345211029266.docx-1-Gene_Symbol
Caption: sj-docx-1-jdr-10.1177_00220345211029266 – Supplemental material for Exome Sequencing of 5 Families with Severe Early-Onset Periodontitis  Click here for additional data file

Genes (41): RHBDF2 DIAPH3 NEB ABCA1 LARGE1 APOL4 GDPGP1 RYR2 ANKRD26 NTN1 PLEC KAT6B SIGLEC5 EGFL8 KRT10 ZNF592 PRPF8 FOXG1 ESS2 DRD4 TCF12 PDIA6 FMN2 VPS18 UCP2 M1AP TAF9 TTC7B URB2 DLGAP4 FANCL TNS3 EPN3 TTN DERL3 TRIM68 MEGF8 PIEZO1 SCYL2 KLHL35 ZNF772
Column: sj-docx-1-jdr-10.1177_00220345211029266.docx-2-Gene_Symbol
Caption: sj-docx-1-jdr-10.1177_00220345211029266 – Supplemental material for Exome Sequencing of 5 Families with Severe Early-Onset Periodontitis  Click here for additional data file

Genes (46): SOS2 GLT6D1 LETM2 KRT73 PABPN1 WNT10A LRRC8A PADI1 TMEM237 IFIH1 SLCO5A1 LAMP2 HMCN1 RPH3A SSC5D ABCC6 RAD51AP1 OBSCN ABCD4 CCDC141 NOL3 FAM168A ADIPOQ RB1CC1 GJB2 TANC1 KRTAP15-1 IHH FLG GCKR BKGD ANO3 LRP4 OR2T35 TTN SDHD DCHS1 NEK8 RAB25 NLRP1 SPG7 CD36 ZNF626 GCN1 LIPC XDH
Column: sj-docx-1-jdr-10.1177_00220345211029266.docx-3-Gene_Symbol
Caption: sj-docx-1-jdr-10.1177_00220345211029266 – Supplemental material for Exome Sequencing of 5 Families with Severe Early-Onset Periodontitis  Click here for additional data file

Genes (58): GUCA1C TRPV3 SLC6A20 PTCRA POLR3D CYP20A1 TRIP11 MYH7 CTRC MPO CFAP45 TENM4 MYLK MLH3 AARS1 MMP8 VWF ABTB1 AHDC1 TTN REV3L SYNE1 ZFHX3 PYROXD1 WFS1 KLHL33 MYPN EPHA1 SPTLC2 NOTCH2 GPD2 ARMC5 FLNC COG6 KIF21B CAPN5 SYNRG TMEM222 ITGAD TNFRSF13B PCDHB15 MICAL3 MYH14 NRP2 TBP MROH9 RAB3GAP1 COL6A2 MVD RYR1 MYH1 COL12A1 KCNMA1 POSTN FGGY FLT4 TMPRSS15 DIP2A
Column: sj-docx-1-jdr-10.1177_00220345211029266.docx-4-Gene_Symbol
Caption: sj-docx-1-jdr-10.1177_00220345211029266 – Supplemental material for Exome Sequencing of 5 Families with Severe Early-Onset Periodontitis  Click here for additional data file

Paper: PMC8807999
